Paper: PMC7766023
Source: Rummagene, which extracts columns of genes from supplementary tables. Genes are given as human symbols even where the study used another organism, and not in the table's order.

Column: cancers-12-03799.nxml--Gene
Caption: in this topic by P(gene|topic) and selected the first ones: they are listed in **Table 2**  Genes in our candidate topic. Genes are sorted by their contribution to the topic. The complete list is available at https://github.com/fvalle1/topicTCGA/blob/master/lung/topic_3_lung.csvSFTPBSFTPA2SFTPA1RNASE1NAPSAA2MSERPINA1…
Genes (7): SERPINA1 A2M SFTPA1 NAPSA SFTPA2 SFTPB RNASE1
